Paper: PMC9986671 (part 46 of 57)
Source: Rummagene, which extracts columns of genes from supplementary tables. Genes are given as human symbols even where the study used another organism, and not in the table's order.

Column: 41598_2023_30892_MOESM3_ESM.xlsx-GSE48350-Unnamed_852
Caption: infection (Fig. 1a and Supplementary 1). Pathway Analysis of upregulated genes showed AGE-RAGE and p5**3**  Supplementary Information 3
Genes (14): G3BP2 GOLGA4 HSPBAP1 ISOC2 KIAA0319 MNT NIPBL NOLC1 SENP3 SMAP1 SSX2IP TMEM107 TPGS1 YIPF3

Column: 41598_2023_30892_MOESM3_ESM.xlsx-GSE48350-Unnamed_853
Caption: infection (Fig. 1a and Supplementary 1). Pathway Analysis of upregulated genes showed AGE-RAGE and p5**3**  Supplementary Information 3
Genes (15): BYSL DCAF6 ERCC6L2 GNG12 HIF1A IVNS1ABP MPDU1 MRPL40 PAK1 PDE4A PGK1 PTPN2 RBL1 RNF31 UBAP2L

Column: 41598_2023_30892_MOESM3_ESM.xlsx-GSE48350-Unnamed_854
Caption: infection (Fig. 1a and Supplementary 1). Pathway Analysis of upregulated genes showed AGE-RAGE and p5**3**  Supplementary Information 3
Genes (15): ANKRD26 ARL6IP6 CCDC134 CCDC88A EIF4EBP2 EXOSC4 FASTK GUSB MIB2 MYC PRDX3 RFT1 RNF34 SPG21 TTLL5

Column: 41598_2023_30892_MOESM3_ESM.xlsx-GSE48350-Unnamed_855
Caption: infection (Fig. 1a and Supplementary 1). Pathway Analysis of upregulated genes showed AGE-RAGE and p5**3**  Supplementary Information 3
Genes (15): ABT1 ANKRD24 CHMP7 DIP2A EXOSC9 FDPS GLS2 H1-2 LYRM7 MESD NAE1 PNPO RPA2 STAG1 TMEM41B

Column: 41598_2023_30892_MOESM3_ESM.xlsx-GSE48350-Unnamed_856
Caption: infection (Fig. 1a and Supplementary 1). Pathway Analysis of upregulated genes showed AGE-RAGE and p5**3**  Supplementary Information 3
Genes (14): BTBD7 CCDC137 CCNH CCT4 DIP2B JMJD4 LRRC47 POLG SLC19A1 SMYD3 SRRD STAG2 UBE2G2 WBP2

Column: 41598_2023_30892_MOESM3_ESM.xlsx-GSE48350-Unnamed_857
Caption: infection (Fig. 1a and Supplementary 1). Pathway Analysis of upregulated genes showed AGE-RAGE and p5**3**  Supplementary Information 3
Genes (14): ACSL3 ATF6B CD74 GKAP1 JAGN1 KLHL24 LSM4 LYPLA2 NR2C2AP RBBP4 RTCA TMUB2 UNC13A ZNF420

Column: 41598_2023_30892_MOESM3_ESM.xlsx-GSE48350-Unnamed_858
Caption: infection (Fig. 1a and Supplementary 1). Pathway Analysis of upregulated genes showed AGE-RAGE and p5**3**  Supplementary Information 3
Genes (15): ANKHD1 ANP32B CCNT1 CNOT4 JMJD6 MIB2 NSUN4 ODF2 RBBP6 RGP1 SENP2 TOB2 WSB2 ZDHHC6 ZNF142

Column: 41598_2023_30892_MOESM3_ESM.xlsx-GSE48350-Unnamed_859
Caption: infection (Fig. 1a and Supplementary 1). Pathway Analysis of upregulated genes showed AGE-RAGE and p5**3**  Supplementary Information 3
Genes (15): AFG3L2 CDS2 FUS GCC2 LSM7 LUC7L3 MRPL49 NEDD1 PAN2 PNO1 RBBP7 RPA2 SOX12 TOB1 UBE2D2

Column: 41598_2023_30892_MOESM3_ESM.xlsx-GSE48350-Unnamed_860
Caption: infection (Fig. 1a and Supplementary 1). Pathway Analysis of upregulated genes showed AGE-RAGE and p5**3**  Supplementary Information 3
Genes (14): AP2B1 CARHSP1 CYB5D2 DPY19L4 GON4L HPS3 INVS LUC7L2 MRPL47 PRRC2C RCL1 UBE2D3 USP19 ZNF500

Column: 41598_2023_30892_MOESM3_ESM.xlsx-GSE48350-Unnamed_861
Caption: infection (Fig. 1a and Supplementary 1). Pathway Analysis of upregulated genes showed AGE-RAGE and p5**3**  Supplementary Information 3
Genes (15): CCAR2 CDC7 DYNC1LI1 HPS5 MAFG MRPL45 NPM3 PDE12 PHF14 POLDIP3 PPME1 TRAM1 U2AF1L4 WASF2 ZNF207

Column: 41598_2023_30892_MOESM3_ESM.xlsx-GSE48350-Unnamed_862
Caption: infection (Fig. 1a and Supplementary 1). Pathway Analysis of upregulated genes showed AGE-RAGE and p5**3**  Supplementary Information 3
Genes (14): AKAP9 CYCS MOB4 PA2G4 RNF126 RNF26 SERINC1 SH3KBP1 SIRT1 SNIP1 TMUB2 U2AF1L4 UBE2L3 ZNF684

Column: 41598_2023_30892_MOESM3_ESM.xlsx-GSE48350-Unnamed_863
Caption: infection (Fig. 1a and Supplementary 1). Pathway Analysis of upregulated genes showed AGE-RAGE and p5**3**  Supplementary Information 3
Genes (12): FAF1 GMDS GSK3B GUF1 MRPL46 NEDD1 PNRC1 PRORP SLC30A9 TXNDC17 TYW1 ZNF200

Column: 41598_2023_30892_MOESM3_ESM.xlsx-GSE48350-Unnamed_864
Caption: infection (Fig. 1a and Supplementary 1). Pathway Analysis of upregulated genes showed AGE-RAGE and p5**3**  Supplementary Information 3
Genes (15): BRK1 CCDC157 CDIPT CHORDC1 CMSS1 DDX49 FDX1 PDE6D PNRC2 PRDX6 SH3GLB1 SIRT2 TBXAS1 TSLIG1 VDAC2

Column: 41598_2023_30892_MOESM3_ESM.xlsx-GSE48350-Unnamed_865
Caption: infection (Fig. 1a and Supplementary 1). Pathway Analysis of upregulated genes showed AGE-RAGE and p5**3**  Supplementary Information 3
Genes (15): ABCF2 CLASP2 DGUOK ECPAS EPM2AIP1 ESYT2 ITGB1 LRRC41 PAGR1 RHEBL1 TADA2A VPS33A WBP11 YWHAB ZNF721

Column: 41598_2023_30892_MOESM3_ESM.xlsx-GSE48350-Unnamed_866
Caption: infection (Fig. 1a and Supplementary 1). Pathway Analysis of upregulated genes showed AGE-RAGE and p5**3**  Supplementary Information 3
Genes (13): CCNL2 CYP46A1 HMGB3 ITGB3 KDM4A MRPL44 NHLRC2 OGDH PTBP1 PTCD2 SUPT7L TRMT61B ZBTB37

Column: 41598_2023_30892_MOESM3_ESM.xlsx-GSE48350-Unnamed_867
Caption: infection (Fig. 1a and Supplementary 1). Pathway Analysis of upregulated genes showed AGE-RAGE and p5**3**  Supplementary Information 3
Genes (14): KRABD5 METAP2 MRPL52 MTR PPME1 PPP6C RABGAP1L RAD17 RMND1 TMX3 USP25 VPS33B WTAP ZMYM2

Column: 41598_2023_30892_MOESM3_ESM.xlsx-GSE48350-Unnamed_868
Caption: infection (Fig. 1a and Supplementary 1). Pathway Analysis of upregulated genes showed AGE-RAGE and p5**3**  Supplementary Information 3
Genes (15): ACAD10 AUH BET1 HBP1 HMGB1 HNRNPUL1 KDM4B KIF5C MZT2A NEDD4L PDE7A SART1 SS18L1 TASOR2 UBALD1

Column: 41598_2023_30892_MOESM3_ESM.xlsx-GSE48350-Unnamed_869
Caption: infection (Fig. 1a and Supplementary 1). Pathway Analysis of upregulated genes showed AGE-RAGE and p5**3**  Supplementary Information 3
Genes (15): ANTKMT ATF2 CDC50A DDX41 GLTP IMP4 KHSRP MBLAC1 PPP3R1 RBM14-RBM4 SIN3B SLC33A1 TASOR TCF25 TFEB

Column: 41598_2023_30892_MOESM3_ESM.xlsx-GSE48350-Unnamed_870
Caption: infection (Fig. 1a and Supplementary 1). Pathway Analysis of upregulated genes showed AGE-RAGE and p5**3**  Supplementary Information 3
Genes (13): CDC73 CHST10 CLTC FAM174A FSCN1 GEMIN6 GPHN IL17RA MIF MRPL50 OPA1 POP7 ZNF184

Column: 41598_2023_30892_MOESM3_ESM.xlsx-GSE48350-Unnamed_871
Caption: infection (Fig. 1a and Supplementary 1). Pathway Analysis of upregulated genes showed AGE-RAGE and p5**3**  Supplementary Information 3
Genes (14): ACADSB ALDOA ARL6IP1 CHST14 EXO5 GEMIN7 MRPL51 NIFK PFAS SLC4A1AP SNIP1 THAP2 YWHAQ ZNF678

Column: 41598_2023_30892_MOESM3_ESM.xlsx-GSE48350-Unnamed_872
Caption: infection (Fig. 1a and Supplementary 1). Pathway Analysis of upregulated genes showed AGE-RAGE and p5**3**  Supplementary Information 3
Genes (13): ACSM3 ITGB8 LRRC59 POP1 PSMA4 RHOQ RREB1 SLC30A9 THAP4 TIMM17A TMEM186 UBAC2 USP22

Column: 41598_2023_30892_MOESM3_ESM.xlsx-GSE48350-Unnamed_873
Caption: infection (Fig. 1a and Supplementary 1). Pathway Analysis of upregulated genes showed AGE-RAGE and p5**3**  Supplementary Information 3
Genes (15): GDE1 LRRC57 MACF1 NAP1L4 ODAD3 PGM2 POP4 PSMA2 SLC19A1 SLC30A5 STAG1 THAP6 TIMM17B TRIM8 ZFP91

Column: 41598_2023_30892_MOESM3_ESM.xlsx-GSE48350-Unnamed_874
Caption: infection (Fig. 1a and Supplementary 1). Pathway Analysis of upregulated genes showed AGE-RAGE and p5**3**  Supplementary Information 3
Genes (14): ANKMY2 ATG9A ATP5F1C CDK17 CFAP43 FMNL3 GOLGA2 ING5 KLHL18 PATL1 PEF1 PGLS PIGK STAG2

Column: 41598_2023_30892_MOESM3_ESM.xlsx-GSE48350-Unnamed_875
Caption: infection (Fig. 1a and Supplementary 1). Pathway Analysis of upregulated genes showed AGE-RAGE and p5**3**  Supplementary Information 3
Genes (15): ACP1 ANXA6 CCDC157 CD2BP2 CUX1 FASTKD2 HABP4 MAZ METTL22 NDST2 PDE10A PSMD12 RBM14 SIVA1 TUT1

Column: 41598_2023_30892_MOESM3_ESM.xlsx-GSE48350-Unnamed_876
Caption: infection (Fig. 1a and Supplementary 1). Pathway Analysis of upregulated genes showed AGE-RAGE and p5**3**  Supplementary Information 3
Genes (13): FAF1 ISG20L2 PIGL RBM15 RDX RIOK1 SARS2 SHOC2 SMIM14 SSU72 TMED10 UBAP2L XPNPEP1

Column: 41598_2023_30892_MOESM3_ESM.xlsx-GSE48350-Unnamed_877
Caption: infection (Fig. 1a and Supplementary 1). Pathway Analysis of upregulated genes showed AGE-RAGE and p5**3**  Supplementary Information 3
Genes (15): AP3S1 ARL1 EIF5B GDI2 GLRX5 GLUL LMTK2 MAD2L1BP MAP4K5 MTERF1 PSMD11 RPL37A TMEM87B VAMP2 XPNPEP3

Column: 41598_2023_30892_MOESM3_ESM.xlsx-GSE48350-Unnamed_878
Caption: infection (Fig. 1a and Supplementary 1). Pathway Analysis of upregulated genes showed AGE-RAGE and p5**3**  Supplementary Information 3
Genes (14): AGFG2 DDX56 EIF4E2 LYPLAL1 MAP4K3 PKNOX1 PSMD14 SLC30A1 SMIM13 SUPT4H1 TSLIG1 UBFD1 UPF3A XXYLT1

Column: 41598_2023_30892_MOESM3_ESM.xlsx-GSE48350-Unnamed_879
Caption: infection (Fig. 1a and Supplementary 1). Pathway Analysis of upregulated genes showed AGE-RAGE and p5**3**  Supplementary Information 3
Genes (14): ACTR5 ARL6IP6 ATP5PF BRAF DAGLB DDX54 GTSE1 NDC1 PRPF19 PSMD13 RPGRIP1L RYK SLC9A1 STAU2

Column: 41598_2023_30892_MOESM3_ESM.xlsx-GSE48350-Unnamed_880
Caption: infection (Fig. 1a and Supplementary 1). Pathway Analysis of upregulated genes showed AGE-RAGE and p5**3**  Supplementary Information 3
Genes (14): ACSL3 ATG101 COMMD10 EPM2AIP1 FRS3 HTT MTSS2 PCDH12 PEX2 SOS2 TMEM198 TOR1AIP2 WBP11 ZC3H10

Column: 41598_2023_30892_MOESM3_ESM.xlsx-GSE48350-Unnamed_881
Caption: infection (Fig. 1a and Supplementary 1). Pathway Analysis of upregulated genes showed AGE-RAGE and p5**3**  Supplementary Information 3
Genes (14): CD2AP CLUH DLAT GTF2A1 JMJD6 MIEF1 PEX1 PMVK RANBP9 REL RPF2 RUNDC3A SMIM19 ZMPSTE24

Column: 41598_2023_30892_MOESM3_ESM.xlsx-GSE48350-Unnamed_882
Caption: infection (Fig. 1a and Supplementary 1). Pathway Analysis of upregulated genes showed AGE-RAGE and p5**3**  Supplementary Information 3
Genes (13): APH1A CDK5R1 DDX50 HNRNPUL1 PRMT6 RABL3 RAD17 RRAGC SSR4 SUPT6H TIA1 TMEM69 WBP2

Column: 41598_2023_30892_MOESM3_ESM.xlsx-GSE48350-Unnamed_883
Caption: infection (Fig. 1a and Supplementary 1). Pathway Analysis of upregulated genes showed AGE-RAGE and p5**3**  Supplementary Information 3
Genes (13): ARID4B ATF7 CDC42SE2 GOT2 PJA2 PRMT5 PSMB6 RNF38 RRAGB SLX9 TGOLN2 TMX2 TOR1AIP1

Column: 41598_2023_30892_MOESM3_ESM.xlsx-GSE48350-Unnamed_884
Caption: infection (Fig. 1a and Supplementary 1). Pathway Analysis of upregulated genes showed AGE-RAGE and p5**3**  Supplementary Information 3
Genes (12): ATF5 CCNA2 CLTC EEF2 ESPN LSG1 NAF1 PRMT7 PSMB7 SNX3 TTLL11 UBE2V2

Column: 41598_2023_30892_MOESM3_ESM.xlsx-GSE48350-Unnamed_885
Caption: infection (Fig. 1a and Supplementary 1). Pathway Analysis of upregulated genes showed AGE-RAGE and p5**3**  Supplementary Information 3
Genes (13): BAZ2A CCDC137 FOXN2 GEMIN6 LAGE3 LARS1 PDIA3 PRMT2 PRPS2 PSMB4 TMEM181 ZFPM1 ZNF593

Column: 41598_2023_30892_MOESM3_ESM.xlsx-GSE48350-Unnamed_886
Caption: infection (Fig. 1a and Supplementary 1). Pathway Analysis of upregulated genes showed AGE-RAGE and p5**3**  Supplementary Information 3
Genes (13): DHX36 ODAD3 RECQL5 RPUSD4 SF3B3 SFPQ SNAP47 SNRPB2 TFCP2 TMEM131 TRIM8 TRMT2B VTA1

Column: 41598_2023_30892_MOESM3_ESM.xlsx-GSE48350-Unnamed_887
Caption: infection (Fig. 1a and Supplementary 1). Pathway Analysis of upregulated genes showed AGE-RAGE and p5**3**  Supplementary Information 3
Genes (14): CIAO1 DHX37 FOXRED2 ING5 KLHL18 NLK PSMB5 RBBP7 RCN2 RPL10 SLC52A2 TBL1XR1 UBLCP1 WAC

Column: 41598_2023_30892_MOESM3_ESM.xlsx-GSE48350-Unnamed_888
Caption: infection (Fig. 1a and Supplementary 1). Pathway Analysis of upregulated genes showed AGE-RAGE and p5**3**  Supplementary Information 3
Genes (12): CPTP DGUOK DTX4 ECD EPB41L2 GGA3 GGCX PSMD10 STRAP SYMPK TIMM13 UGGT2

Column: 41598_2023_30892_MOESM3_ESM.xlsx-GSE48350-Unnamed_889
Caption: infection (Fig. 1a and Supplementary 1). Pathway Analysis of upregulated genes showed AGE-RAGE and p5**3**  Supplementary Information 3
Genes (14): ANKHD1 ATG7 DCAF12 DCTN5 ENSA MDM2 NUAK2 PSMB1 RBM12 TIMM10 UMPS VCP ZFP36L2 ZNRF3

Column: 41598_2023_30892_MOESM3_ESM.xlsx-GSE48350-Unnamed_890
Caption: infection (Fig. 1a and Supplementary 1). Pathway Analysis of upregulated genes showed AGE-RAGE and p5**3**  Supplementary Information 3
Genes (14): ARHGAP21 ATP6V0C CCDC85C CLPTM1 H3C7 MDM4 MTERF3 RBM48 RBM8A RNF24 SEC31A SPIN1 TIMM10B TM9SF4

Column: 41598_2023_30892_MOESM3_ESM.xlsx-GSE48350-Unnamed_891
Caption: infection (Fig. 1a and Supplementary 1). Pathway Analysis of upregulated genes showed AGE-RAGE and p5**3**  Supplementary Information 3
Genes (12): AP3S1 CCDC85B DCP2 INTS1 LEO1 MINDY3 MVK PNRC1 RNF138 SLC33A1 TMEM18 YTHDC1

Column: 41598_2023_30892_MOESM3_ESM.xlsx-GSE48350-Unnamed_892
Caption: infection (Fig. 1a and Supplementary 1). Pathway Analysis of upregulated genes showed AGE-RAGE and p5**3**  Supplementary Information 3
Genes (13): BRD9 CCDC88A CEMP1 DDX24 GSK3B MAGOHB MAN2A2 NFE2L2 SLC20A1 TOR1AIP2 TPCN2 XRCC4 ZNF226

Column: 41598_2023_30892_MOESM3_ESM.xlsx-GSE48350-Unnamed_893
Caption: infection (Fig. 1a and Supplementary 1). Pathway Analysis of upregulated genes showed AGE-RAGE and p5**3**  Supplementary Information 3
Genes (14): BRD8 DCTN3 DDX49 EIF4H KLHL12 MAN2A1 NCDN RAD50 SHOC2 SLC25A3 STAG1 TBL3 XRCC5 XXYLT1

Column: 41598_2023_30892_MOESM3_ESM.xlsx-GSE48350-Unnamed_894
Caption: infection (Fig. 1a and Supplementary 1). Pathway Analysis of upregulated genes showed AGE-RAGE and p5**3**  Supplementary Information 3
Genes (14): ACHE APC CASKIN2 DCPS EAF1 HNRNPA0 HSP90AB1 PSEN1 RABAC1 RPL18 RRBP1 STAG2 TESC YWHAB

Column: 41598_2023_30892_MOESM3_ESM.xlsx-GSE48350-Unnamed_895
Caption: infection (Fig. 1a and Supplementary 1). Pathway Analysis of upregulated genes showed AGE-RAGE and p5**3**  Supplementary Information 3
Genes (14): ARHGAP1 COX4I1 CREBRF DNAJC21 ESF1 HMGCR HNRNPA3 ITPK1 MTR PET100 RASSF7 RPF2 SF3B1 TOMM5

Column: 41598_2023_30892_MOESM3_ESM.xlsx-GSE48350-Unnamed_896
Caption: infection (Fig. 1a and Supplementary 1). Pathway Analysis of upregulated genes showed AGE-RAGE and p5**3**  Supplementary Information 3
Genes (14): CC2D1B CDC5L EFCAB14 EP400 ID3 MEA1 OSBPL11 RAB40B RHEBL1 RNF130 SUPT6H TCF12 TOMM6 USP9X

Column: 41598_2023_30892_MOESM3_ESM.xlsx-GSE48350-Unnamed_897
Caption: infection (Fig. 1a and Supplementary 1). Pathway Analysis of upregulated genes showed AGE-RAGE and p5**3**  Supplementary Information 3
Genes (14): BUD31 CCDC121 CELF6 EXOG FASTKD3 HDLBP LRRC27 PANX1 RAB40C SF3A3 TMEM177 TOR1AIP1 TRMT61B ZC3H15

Column: 41598_2023_30892_MOESM3_ESM.xlsx-GSE48350-Unnamed_898
Caption: infection (Fig. 1a and Supplementary 1). Pathway Analysis of upregulated genes showed AGE-RAGE and p5**3**  Supplementary Information 3
Genes (13): CHAF1A DDX55 EFCAB13 EIF3K FAF1 GPAA1 GTF2H1 MARK2 MRAS NUCKS1 NUP43 PWP1 TMEM59

Column: 41598_2023_30892_MOESM3_ESM.xlsx-GSE48350-Unnamed_899
Caption: infection (Fig. 1a and Supplementary 1). Pathway Analysis of upregulated genes showed AGE-RAGE and p5**3**  Supplementary Information 3
Genes (14): ARID4B ATXN10 BRCA1 CAMTA2 CFAP20 GDI2 GLRX5 GOLGA2 ITPKA MED10 MRPL4 PSMC5 SMAD4 TTC9C

Column: 41598_2023_30892_MOESM3_ESM.xlsx-GSE48350-Unnamed_900
Caption: infection (Fig. 1a and Supplementary 1). Pathway Analysis of upregulated genes showed AGE-RAGE and p5**3**  Supplementary Information 3
Genes (14): AHNAK DDX56 GOLGA4 GTF2H3 LOC728743 N4BP2L2 NDUFV3 NGRN OLA1 OPN3 PSMC6 RBM39 TCP11L2 TOMM20

Column: 41598_2023_30892_MOESM3_ESM.xlsx-GSE48350-Unnamed_901
Caption: infection (Fig. 1a and Supplementary 1). Pathway Analysis of upregulated genes showed AGE-RAGE and p5**3**  Supplementary Information 3
Genes (14): ARV1 BLCAP CHAC2 EIF3D ENOPH1 GPS1 MRPL3 NDUFV1 PEX1 PSMC3 SMAD3 SOD1 TOMM22 TSLIG1

Column: 41598_2023_30892_MOESM3_ESM.xlsx-GSE48350-Unnamed_902
Caption: infection (Fig. 1a and Supplementary 1). Pathway Analysis of upregulated genes showed AGE-RAGE and p5**3**  Supplementary Information 3
Genes (13): CHCHD5 EIF3B FDPS KIFAP3 LRPPRC LYRM4 MASTL MRPL1 PCMTD1 PNKD PRPF19 SMURF2 TIMM13

Column: 41598_2023_30892_MOESM3_ESM.xlsx-GSE48350-Unnamed_903
Caption: infection (Fig. 1a and Supplementary 1). Pathway Analysis of upregulated genes showed AGE-RAGE and p5**3**  Supplementary Information 3
Genes (14): AGFG2 ANKRD9 BRMS1L CHCHD2 CNOT6L DDX50 ECD LDLRAD3 LRRC75A LYRM7 MZT1 PPP1R13L RSRC1 TM9SF3

Column: 41598_2023_30892_MOESM3_ESM.xlsx-GSE48350-Unnamed_904
Caption: infection (Fig. 1a and Supplementary 1). Pathway Analysis of upregulated genes showed AGE-RAGE and p5**3**  Supplementary Information 3
Genes (13): ADAT2 ANKRD54 ARIH1 CFAP36 CREB3 DOLK DSE EPM2AIP1 HERC4 JMJD4 KIAA1143 PTCH1 SRRD

Column: 41598_2023_30892_MOESM3_ESM.xlsx-GSE48350-Unnamed_905
Caption: infection (Fig. 1a and Supplementary 1). Pathway Analysis of upregulated genes showed AGE-RAGE and p5**3**  Supplementary Information 3
Genes (12): ANKHD1 BRD9 CHCHD7 GOPC HERC1 HMG20A NNT OXSM TAF8 TBCC TM9SF1 UTP14A

Column: 41598_2023_30892_MOESM3_ESM.xlsx-GSE48350-Unnamed_906
Caption: infection (Fig. 1a and Supplementary 1). Pathway Analysis of upregulated genes showed AGE-RAGE and p5**3**  Supplementary Information 3
Genes (13): ANKRD50 BROX CHCHD1 GUK1 NCOA2 NDUFS7 PAN2 PPP1R12A RBM42 SLC39A13 SNRPD1 TBCA TRMT5

Column: 41598_2023_30892_MOESM3_ESM.xlsx-GSE48350-Unnamed_907
Caption: infection (Fig. 1a and Supplementary 1). Pathway Analysis of upregulated genes showed AGE-RAGE and p5**3**  Supplementary Information 3
Genes (14): ARNT CMC2 CSE1L FOS PEX3 PIEZO1 SMAD5 TIMM10B TIPE1 TMEM14B TRMT6 TSLIG3C VMA22 ZNF101

Column: 41598_2023_30892_MOESM3_ESM.xlsx-GSE48350-Unnamed_908
Caption: infection (Fig. 1a and Supplementary 1). Pathway Analysis of upregulated genes showed AGE-RAGE and p5**3**  Supplementary Information 3
Genes (13): ANO6 CLK1 CPTP EPC1 JOSD1 LAMTOR2 MRPS18C QRICH1 RSPRY1 TBCCD1 TDRD3 VEZF1 ZNF584

Column: 41598_2023_30892_MOESM3_ESM.xlsx-GSE48350-Unnamed_909
Caption: infection (Fig. 1a and Supplementary 1). Pathway Analysis of upregulated genes showed AGE-RAGE and p5**3**  Supplementary Information 3
Genes (13): COMMD6 DOP1A LAMTOR1 MED29 NDUFS3 PRMT5 R3HDM1 RAD23A SNRPD3 STIMATE STK11 TRNT1 WWOX

Column: 41598_2023_30892_MOESM3_ESM.xlsx-GSE48350-Unnamed_910
Caption: infection (Fig. 1a and Supplementary 1). Pathway Analysis of upregulated genes showed AGE-RAGE and p5**3**  Supplementary Information 3
Genes (14): ALG8 COMMD4 COX7A2L CYB561 DDB1 NDUFS1 NFKBIA PRMT1 RAD23B TAF1 TAF4B TMEM131 ZNF207 ZNF582

Column: 41598_2023_30892_MOESM3_ESM.xlsx-GSE48350-Unnamed_911
Caption: infection (Fig. 1a and Supplementary 1). Pathway Analysis of upregulated genes showed AGE-RAGE and p5**3**  Supplementary Information 3
Genes (13): ACTN1 AGK CEP57L1 CTTN CYCS DCTN5 DLG1 HAX1 KPNA6 LAMTOR5 PREPL RPUSD4 ZNF174

Column: 41598_2023_30892_MOESM3_ESM.xlsx-GSE48350-Unnamed_912
Caption: infection (Fig. 1a and Supplementary 1). Pathway Analysis of upregulated genes showed AGE-RAGE and p5**3**  Supplementary Information 3
Genes (14): BBS12 BDP1 CHP1 CIRBP DNAJC30 GSK3A MAML1 RBM48 STK40 TMEM116 VDAC3 WWP2 ZNF473 ZNF689

Column: 41598_2023_30892_MOESM3_ESM.xlsx-GSE48350-Unnamed_913
Caption: infection (Fig. 1a and Supplementary 1). Pathway Analysis of upregulated genes showed AGE-RAGE and p5**3**  Supplementary Information 3
Genes (13): DDX24 DDX49 DERL1 ENO1 GPR3 GRSF1 LIN37 MTRF1L NBN PMPCA RPL7L1 RPUSD2 TMEM161B

Column: 41598_2023_30892_MOESM3_ESM.xlsx-GSE48350-Unnamed_914
Caption: infection (Fig. 1a and Supplementary 1). Pathway Analysis of upregulated genes showed AGE-RAGE and p5**3**  Supplementary Information 3
Genes (14): B4GALT1 DCAF4 KCTD13 NAA20 NEDD8 RPUSD3 SLC25A11 SLC25A44 STAM2 TRIAP1 TSR3 UQCC5 VCF1 ZNF565

Column: 41598_2023_30892_MOESM3_ESM.xlsx-GSE48350-Unnamed_915
Caption: infection (Fig. 1a and Supplementary 1). Pathway Analysis of upregulated genes showed AGE-RAGE and p5**3**  Supplementary Information 3
Genes (13): AP2M1 DCAF7 DOCK8 FAM20B GOSR2 GTF2H5 HMGB1 ISCU KCTD12 MGST3 NOC4L PNISR STX10

Column: 41598_2023_30892_MOESM3_ESM.xlsx-GSE48350-Unnamed_916
Caption: infection (Fig. 1a and Supplementary 1). Pathway Analysis of upregulated genes showed AGE-RAGE and p5**3**  Supplementary Information 3
Genes (14): ANAPC7 CCDC82 DCP2 DNAJC27 EXOSC6 MYC NRAS PDE3B PNKP RNF44 SEC22C SMIM7 TM9SF1 UBE2Q1

Column: 41598_2023_30892_MOESM3_ESM.xlsx-GSE48350-Unnamed_917
Caption: infection (Fig. 1a and Supplementary 1). Pathway Analysis of upregulated genes showed AGE-RAGE and p5**3**  Supplementary Information 3
Genes (14): CRBN DCTN3 DIP2A ELAVL1 EXOSC4 GMCL1 LAMTOR2 NUCLEOLIN PPP1R15A SLC20A1 TMEM128 VPS33A YWHAQ ZNF324B

Column: 41598_2023_30892_MOESM3_ESM.xlsx-GSE48350-Unnamed_918
Caption: infection (Fig. 1a and Supplementary 1). Pathway Analysis of upregulated genes showed AGE-RAGE and p5**3**  Supplementary Information 3
Genes (14): ATP6V1H ERP29 EXOSC9 GOSR1 GTF3C1 NOTUM NUMBL PRRC1 RTTN SHOC2 UQCRFS1 ZBED11 ZBTB37 ZC3H7B

Column: 41598_2023_30892_MOESM3_ESM.xlsx-GSE48350-Unnamed_919
Caption: infection (Fig. 1a and Supplementary 1). Pathway Analysis of upregulated genes showed AGE-RAGE and p5**3**  Supplementary Information 3
Genes (14): CDKN2AIP EARS2 IRS1 NDUFB7 NHP2 PARL SCAND1 SCAP SCYL1 TAOK1 TRIP10 UBALD1 VCPKMT ZC3H15

Column: 41598_2023_30892_MOESM3_ESM.xlsx-GSE48350-Unnamed_920
Caption: infection (Fig. 1a and Supplementary 1). Pathway Analysis of upregulated genes showed AGE-RAGE and p5**3**  Supplementary Information 3
Genes (13): ANKRD40 CCT8 CLSTN1 DNAJC19 ERLEC1 GTF3C5 KLF10 MBTD1 PRP4K PRPF31 RBM14 TSPYL2 TSR1

Column: 41598_2023_30892_MOESM3_ESM.xlsx-GSE48350-Unnamed_921
Caption: infection (Fig. 1a and Supplementary 1). Pathway Analysis of upregulated genes showed AGE-RAGE and p5**3**  Supplementary Information 3
Genes (14): ACOT8 BZW2 EXOSC3 FRYL GLYR1 HDLBP HSPA9 HSPBAP1 NDUFB5 RAB40C RBM15 SEC14L1 UBALD2 USP47

Column: 41598_2023_30892_MOESM3_ESM.xlsx-GSE48350-Unnamed_922
Caption: infection (Fig. 1a and Supplementary 1). Pathway Analysis of upregulated genes showed AGE-RAGE and p5**3**  Supplementary Information 3
Genes (14): ABCC4 ACBD6 ENY2 EXOSC1 FTSJ1 MAK16 NAB1 NUCKS1 RAB27A RBM18 TAF13 TSPYL1 TUBB3 UBAC2

Column: 41598_2023_30892_MOESM3_ESM.xlsx-GSE48350-Unnamed_923
Caption: infection (Fig. 1a and Supplementary 1). Pathway Analysis of upregulated genes showed AGE-RAGE and p5**3**  Supplementary Information 3
Genes (14): ACBD5 ARID4B BCAP31 CAMK1D CUL5 DYNLT3 GOLM2 OSGIN2 PHLDA2 PIH1D1 RBX1 STAG1 SWT1 ZBTB45

Column: 41598_2023_30892_MOESM3_ESM.xlsx-GSE48350-Unnamed_924
Caption: infection (Fig. 1a and Supplementary 1). Pathway Analysis of upregulated genes showed AGE-RAGE and p5**3**  Supplementary Information 3
Genes (14): ANKRD12 ATM CHCHD2 DDX51 DESI2 DNAJC11 GLCE MRTO4 NUDT19 PPM1D SMARCA4 TAF10 TMSB10 YIPF1

Column: 41598_2023_30892_MOESM3_ESM.xlsx-GSE48350-Unnamed_925
Caption: infection (Fig. 1a and Supplementary 1). Pathway Analysis of upregulated genes showed AGE-RAGE and p5**3**  Supplementary Information 3
Genes (13): AIMP2 CHCHD3 ITPR1 MED8 NUDT18 PEX1 PNISR SENP2 TAF11 TBCC TMCC1 YIPF2 ZBTB40

Column: 41598_2023_30892_MOESM3_ESM.xlsx-GSE48350-Unnamed_926
Caption: infection (Fig. 1a and Supplementary 1). Pathway Analysis of upregulated genes showed AGE-RAGE and p5**3**  Supplementary Information 3
Genes (12): ARID1B CALU CC2D1A MASTL MED7 NFKBIA NUDT15 PDAP1 RBM14-RBM4 RNF44 TARS1 YIPF3

Column: 41598_2023_30892_MOESM3_ESM.xlsx-GSE48350-Unnamed_927
Caption: infection (Fig. 1a and Supplementary 1). Pathway Analysis of upregulated genes showed AGE-RAGE and p5**3**  Supplementary Information 3
Genes (14): ACVR2A CDS2 CHCHD6 CKAP4 ECHDC1 ERCC6L2 GPCPD1 GTF2F1 IST1 KATNA1 RASAL2 SARNP TMEM116 ZNF678

Column: 41598_2023_30892_MOESM3_ESM.xlsx-GSE48350-Unnamed_928
Caption: infection (Fig. 1a and Supplementary 1). Pathway Analysis of upregulated genes showed AGE-RAGE and p5**3**  Supplementary Information 3
Genes (14): ANAPC5 CACNB1 CC2D1B CDC37L1 CNPY2 DDX50 DNAAF6 POGZ RPA2 SUGP2 TBCE TGFBR1 U2SURP VPS26C

Column: 41598_2023_30892_MOESM3_ESM.xlsx-GSE48350-Unnamed_929
Caption: infection (Fig. 1a and Supplementary 1). Pathway Analysis of upregulated genes showed AGE-RAGE and p5**3**  Supplementary Information 3
Genes (14): ACBD3 AP2B1 BAG2 CACNB3 CHCHD7 FTO MRS2 PJA2 PRR11 SAP18 SLC25A53 SYNM TOGARAM1 TRNP1

Column: 41598_2023_30892_MOESM3_ESM.xlsx-GSE48350-Unnamed_930
Caption: infection (Fig. 1a and Supplementary 1). Pathway Analysis of upregulated genes showed AGE-RAGE and p5**3**  Supplementary Information 3
Genes (14): CCNA2 CROT GRSF1 HBS1L INO80C ITGB1BP1 LRRC8A NACC1 PRR13 RNASEH2B SPATA33 STIM2 TBCCD1 TMUB2

Column: 41598_2023_30892_MOESM3_ESM.xlsx-GSE48350-Unnamed_931
Caption: infection (Fig. 1a and Supplementary 1). Pathway Analysis of upregulated genes showed AGE-RAGE and p5**3**  Supplementary Information 3
Genes (14): ASB8 ATP9B CREB3 DPY19L4 LRRC57 MPDU1 NANP PON2 RPN1 SCYL3 TOMM34 TRAM1 TXNDC9 ZNF555

Column: 41598_2023_30892_MOESM3_ESM.xlsx-GSE48350-Unnamed_932
Caption: infection (Fig. 1a and Supplementary 1). Pathway Analysis of upregulated genes showed AGE-RAGE and p5**3**  Supplementary Information 3
Genes (14): ANKRD28 ASB6 BOD1L1 DCLRE1C DOCK4 FASTKD2 NUDCD3 PEF1 PHLDB3 SEC23B SFPQ TOB1 VPS26B WRNIP1

Column: 41598_2023_30892_MOESM3_ESM.xlsx-GSE48350-Unnamed_933
Caption: infection (Fig. 1a and Supplementary 1). Pathway Analysis of upregulated genes showed AGE-RAGE and p5**3**  Supplementary Information 3
Genes (14): AAMP AKAP10 CREB1 CREM HIF1A HINT1 MAZ PPME1 REPS1 TOR1A TRNT1 TSEN15 TSLIG3B TTPAL

Column: 41598_2023_30892_MOESM3_ESM.xlsx-GSE48350-Unnamed_934
Caption: infection (Fig. 1a and Supplementary 1). Pathway Analysis of upregulated genes showed AGE-RAGE and p5**3**  Supplementary Information 3
Genes (14): AKAP11 AUH GMPS MBTPS2 METAP1D NDUFS1 POLB PPAN-P2RY11 SKA2 SNIP1 TMEM135 UBFD1 USP24 ZNF554

Column: 41598_2023_30892_MOESM3_ESM.xlsx-GSE48350-Unnamed_935
Caption: infection (Fig. 1a and Supplementary 1). Pathway Analysis of upregulated genes showed AGE-RAGE and p5**3**  Supplementary Information 3
Genes (14): ABITRAM DDX28 DNAJC30 G6PD KRCC1 MAD1L1 NANS NDUFA7 PRDX5 RAMAC SPEN TMEM101 ZMYM4 ZNF174

Column: 41598_2023_30892_MOESM3_ESM.xlsx-GSE48350-Unnamed_936
Caption: infection (Fig. 1a and Supplementary 1). Pathway Analysis of upregulated genes showed AGE-RAGE and p5**3**  Supplementary Information 3
Genes (14): CCDC157 CUL7 FAM185A FHIT MAP4K1 NDUFA5 PNPO RBM48 RITA1 SPATA2 SREBF1 TPGS1 USP25 ZC3H7B

Column: 41598_2023_30892_MOESM3_ESM.xlsx-GSE48350-Unnamed_937
Caption: infection (Fig. 1a and Supplementary 1). Pathway Analysis of upregulated genes showed AGE-RAGE and p5**3**  Supplementary Information 3
Genes (14): ABHD3 BTBD7 CANX CMTM3 CTIF DCAF7 ELMO2 KIAA0319L LIN7C LMTK3 MMAB MVK POLG TFE3

Column: 41598_2023_30892_MOESM3_ESM.xlsx-GSE48350-Unnamed_938
Caption: infection (Fig. 1a and Supplementary 1). Pathway Analysis of upregulated genes showed AGE-RAGE and p5**3**  Supplementary Information 3
Genes (14): BRAP CNOT4 CUL3 DCTN2 FJX1 JAGN1 NICN1 PLA2G15 RELL1 RTTN SGTB SPATA7 STK36 TUBG1

Column: 41598_2023_30892_MOESM3_ESM.xlsx-GSE48350-Unnamed_939
Caption: infection (Fig. 1a and Supplementary 1). Pathway Analysis of upregulated genes showed AGE-RAGE and p5**3**  Supplementary Information 3
Genes (11): ANKRD11 CDK7 CMTM4 DDX25 FOXJ3 HNRNPUL1 LUC7L3 PNMA1 TIA1 UCHL3 ZNF143

Column: 41598_2023_30892_MOESM3_ESM.xlsx-GSE48350-Unnamed_940
Caption: infection (Fig. 1a and Supplementary 1). Pathway Analysis of upregulated genes showed AGE-RAGE and p5**3**  Supplementary Information 3
Genes (14): B3GALT6 CDK19 CUL1 EARS2 EIF1AD LTBP4 LUC7L2 MGAT2 PNKP PRC1 RHEB RPUSD4 SPRY4 TMX2

Column: 41598_2023_30892_MOESM3_ESM.xlsx-GSE48350-Unnamed_941
Caption: infection (Fig. 1a and Supplementary 1). Pathway Analysis of upregulated genes showed AGE-RAGE and p5**3**  Supplementary Information 3
Genes (14): ACOT8 AK3 DCTN3 DNAJC27 EEF2 G3BP1 MAFG PNMA3 POLDIP2 RBM12B SIVA1 TMX1 USP28 ZNF613

Column: 41598_2023_30892_MOESM3_ESM.xlsx-GSE48350-Unnamed_942
Caption: infection (Fig. 1a and Supplementary 1). Pathway Analysis of upregulated genes showed AGE-RAGE and p5**3**  Supplementary Information 3
Genes (13): DDX23 G3BP2 ITPR2 MAD2L1BP MYO9B NEURL4 OTX1 PIH1D1 POLDIP3 SLC25A32 TADA1 TFCP2 WAC

Column: 41598_2023_30892_MOESM3_ESM.xlsx-GSE48350-Unnamed_943
Caption: infection (Fig. 1a and Supplementary 1). Pathway Analysis of upregulated genes showed AGE-RAGE and p5**3**  Supplementary Information 3
Genes (14): BRIX1 CDC6 DNAJC19 IARS1 KLHL18 KRABD3 MAPT MED8 OTULIN PIKFYVE POMP RBM4B TMEM17 VIPAS39

Column: 41598_2023_30892_MOESM3_ESM.xlsx-GSE48350-Unnamed_944
Caption: infection (Fig. 1a and Supplementary 1). Pathway Analysis of upregulated genes showed AGE-RAGE and p5**3**  Supplementary Information 3
Genes (11): AGGF1 DNAJC12 EIF4G1 FMNL1 GNL3L HMGCR MED6 P4HB PSMD10 PTCD3 ZNF420

Column: 41598_2023_30892_MOESM3_ESM.xlsx-GSE48350-Unnamed_945
Caption: infection (Fig. 1a and Supplementary 1). Pathway Analysis of upregulated genes showed AGE-RAGE and p5**3**  Supplementary Information 3
Genes (13): CLCN3 CYLD FUS GGCX KIAA1958 PHF21A PSMD12 PTPN4 RGS10 RNF123 SPEN TBCC UQCR11
